Paper: PMC12890354
Source: Rummagene, which extracts columns of genes from supplementary tables. Genes are given as human symbols even where the study used another organism, and not in the table's order.

Column: Table2.xlsx-Sheet1-Supplementary_Table_2_IRGs
Genes (29): AQP9, ADORA2B, CCL22, CCL24, ATP2C1, ADM, C5AR1, CCL17, ATP2A2, AHR, ABCA1, CCL7, BTG2, CCL20, BDKRB1, AXL, CALCRL, C3AR1, BST2, ADGRE1, ATP2B1, ACVR2A, APLNR, ADRM1, ACVR1B, ABI1, CCL5, BEST1, CCL2

Column: Table2.xlsx-Sheet1-Unnamed_1
Genes (29): CD14, CSF1, CXCL10, CD48, CLEC5A, CCRL2, EBI3, CD82, CXCL11, CD40, CX3CL1, CDKN1A, DCBLD2, CYBB, CCR7, EMP3, CHST2, CXCL9, CXCL6, CXCR6, EIF2AK2, CSF3R, CXCL8, EDN1, CD70, CD69, CMKLR1, CD55, CSF3

Column: Table2.xlsx-Sheet1-Unnamed_2
Genes (29): ICAM1, GPC3, IFNAR1, GABBR1, IFITM1, HBEGF, F3, HIF1A, FPR1, FFAR2, ICOSLG, EREG, IL15RA, IFNGR2, IL10RA, HRH1, GPR183, GNA15, GNAI3, ICAM4, GP1BA, IL12B, FZD5, HAS2, HPN, GPR132, IL10, GCH1, IL15

Column: Table2.xlsx-Sheet1-Unnamed_3
Genes (29): IL4R, LCK, KCNJ2, LIF, KCNMB2, IL18R1, IRF7, IL18RAP, LAMP3, LDLR, KLF6, IL18, ITGB8, LTA, IL1A, INHBA, ITGA5, KCNA3, IL2RB, LPAR1, IL7R, LCP2, IRF1, KIF1B, IL1R1, IL6, IL1B, IRAK2, ITGB3

Column: Table2.xlsx-Sheet1-Unnamed_4
Genes (29): PCDH7, MMP14, LYN, NAMPT, OLR1, OSM, OPRK1, OSMR, MXD1, LY6E, NOD2, MSR1, MEP1A, NMUR1, NPFFR2, P2RY2, MARCO, NDP, NMI, P2RX4, NFKBIA, MEFV, MET, P2RX7, PDE4B, MYC, NLRP3, NFKB1, PDPN

Column: Table2.xlsx-Sheet1-Unnamed_5
Genes (29): PTGIR, SELL, PTAFR, PROK2, PLAUR, PTGER2, PSEN1, SCN1B, RHOG, ROS1, SELENOS, RELA, RNF144B, RTP4, SERPINE1, RIPK2, RAF1, PIK3R5, SCARF1, PVR, SLAMF1, SELE, PTPRE, RASGRP1, RGS16, PTGER4, SGMS2, SEMA4D, RGS1

Column: Table2.xlsx-Sheet1-Unnamed_6
Genes (26): STAB1, TLR2, SLC7A1, TLR1, SLC31A2, SLC28A2, TNFRSF1B, TACR1, TNFSF10, TPBG, SPHK1, TLR3, TNFAIP6, TIMP1, SLC11A2, TNFSF15, TAPBP, SLC4A4, SLC7A2, TNFRSF9, SLC31A1, TACR3, SRI, VIP, SLC1A2, TNFSF9

Column: Table6.xlsx-Sheet1-Supplementary_Table_6_DEGs_Identified_between_PD_and_Normal_Controls_in_the_GSE100054_Dataset
Genes (1215): HMOX1, TAF7, TRIM52, CD109, F13A1, NLRC4, NEXN, CACNA2D4, HRH2, ANKRD54, SNX10, RNF24, ASPH, JMY, TRIB2, PLXNA3, CYP4F3, KIAA0513, WDR89, SLC9A9, ZNF721, PRDX6, KRT73, GOLGA8A, RAB34, MFN2, PKM, PCDH12, TMEM91, DDHD2, BLVRB, MAX, LTBR, PCTP, RBM47, TLN1, ARHGAP21, TFPI, PTPRE, PECAM1, PPT1, MGST1, ATOSA, DORIP1, CAVIN2, BMPR1A, IFT57, CLEC4A, HK1, DSE, CPPED1, HEMGN, DOK3, MAP3K7CL, INAFM2, DMTN, DPH6, CSRNP1, NCOA4, ABCC3, CSF3R, EMILIN2, CORO1C, DPCD, PNKD, YRDC, DST, BAG2, CD93, KLHL4, CTSS, ITGAX, LACTB, GLCCI1, CIDEB, PACSIN2, TMEM144, STXBP2, PHF10, S100A11, NREP, TLR7, IRAK1BP1, PRRG4, KIAA0930, MBIP, CCR2, SSPN, DEFB128, P2RY10, RAB10, NARS2, ARL4A, CCR1, PLXNB2, ST7, KIF2A, SESTD1, ANG, CNR2, NRG1, RBMS2, DNAJC6, VEGFC, PTPN4, PLGLB2, ZNF385A, ZNF358, TOM1, DMWD, MBOAT1, TMEM150B, GPX1, FCRL3, NDFIP2, C3AR1, NR1D2, ZFP69, P2RY1, LGALS9, CCDC144A, TLR4, ALKBH8, CD14, CD33, TMCC2, DDX20, CAPZA2, BOLA3, F11R, STAMBPL1, RIOX1, SYTL4, RAB13, SLAMF7, DOCK5, PGRMC1, GAB2, PROS1, NCOR2, RNPEP, ZBTB34, PFDN4, PADI2, CLEC4E, PYCARD, HCK, DLG4, FBXO32, BST2, AQP9, TMEM177, ANO6, RAB24, ANXA2R, TSPAN9, PRKACB, MMRN1, MYL9, ASAP2, LAX1, FEM1C, ASAH1, SUCO, REST, GPRASP1, PFKFB4, CD79A, SIGLEC14, LIN7A, PDCD2L, BCR, BCL6, TTC7B, BCL2L1, CHST15, AGTRAP, CPAP, MANEA, DRC2, CDC14B, RHOG, DYNC2H1, FNBP1L, PRKD2, MBOAT7, SLITRK4, RDH11, KCNQ5, SLC11A1, STEAP3, TMEM140, CALML4, THAP5, KYNU, CABP5, KCTD12, NIBAN2, LRRC8B, ALDH2, PI3, MGLL, SLC38A1, KLF9, SIRAL2, GP1BA, KIF20B, ITGB5, SCFD2, ARMC3, TMSB4Y, ZBTB5, FBXO25, CLTCL1, TM6SF1, EXOSC9, RLIG1, ATG7, SPTBN1, DYNLL1, CD300LF, SERPINB1, AMIGO1, ZNF830, SLC6A12, PDE5A, GFI1B, CDC25B, RNF130, CHRFAM7A, LIG1, NPL, MEGF9, AGAP2, ZDHHC7, CNST, FCN1, DUSP6, SLC37A2, CEP120, OCIAD2, GCA, SCARB2, CEP135, CD86, ETS2, MYLK, MPEG1, MTARC1, JAK2, SPTLC2, TRAF5, ADAP2, MEFV, FAM110A, MFSD1, GASK1B, SLC8A1, CEP70, TNS3, SERPINB8, SLC41A1, STON2, SH3BGRL2, TRIM39, BRF2, CCDC149, JAML, ACER3, LBH, CD300C, PLXND1, SAMD3, SH2B3, MYOF, SEMA4C, RUSC2, OSCAR, CHI3L2, SIAH2, GMPR, ENTPD1, UGGT2, VSIR, SUPT3H, SCLT1, LYST, MAPKAPK3, FPR1, H2AC4, GK, SPINT1, ILK, ACOX1, JADE2, CPM, DNAJB1, PDGFC, ZWINT, HPSE, CRY1, RNF11, PLOD2, TWF1, ADAMTS5, DAB2, BDP1, GSTO1, GLT1D1, TALDO1, CTSB, C19orf38, PRDX2, IRF5, CYP2S1, SMPDL3A, PLB1, BEX3, STMN1, NUDT16, ATP6V1A, ITGAM, SLC2A9, ZNF559-ZNF177, PLA2G4A, RNF139, PSIP1, STK17A, LIMA1, ZNF519, TCTN1, TTC22, POGLUT3, CTTN, MIX23, ABCA1, TNFSF10, USP53, SDCBP, FKBP15, NDUFAF4, SIRPB2, LGALSL, PTPRJ, LILRB4, LILRA2, MPIG6B, BMP6, SIAE, IER3, SH3RF1, BCL11B, DENND2C, PDE3A, ERMARD, PLXDC2, IL5, TLR2, PLEKHG1, SP140, PRKAR2B, SRD5A1, OSBP2, TRPC1, ZNF426, PLGRKT, CTSH, KLKB1, RAB31, CLEC6A, TCAF2, WBP2, THEMIS2, SEL1L3, ENPP4, TPP1, SLC24A4, VEGFA, SIT1, H4C3, GNS, TLR5, CARMIL2, GPR174, PLK2, UGDH, CDADC1, TMEFF1, PPBP, RAB39B, ALDH18A1, VEPH1, OSER1, LSM8, PRKCD, PTPN12, CFP, TRAPPC1, F5, PAK1, RAPH1, CD300LB, VDR, ENG, SLC25A20, PTGS1, PSTPIP2, RFESD, VNN1, CCNB1IP1, CUX1, CNTNAP2, PXYLP1, LCN2, OR2L13, EID3, SLC4A4, CCNY, APAF1, ZNF568, STMP1, MIS12, FKTN, RPGRIP1L, ABLIM3, CDH23, ZNF275, PLCB3, ZNF804A, SIRPD, RBP7, REPS2, SLC31A2, IL18, CATSPERT, MAN2B1, MAGED1, SHTN1, TRPC6, PINX1, LILRA6, CD36, THRA, STX11, CTTNBP2NL, PPP3CC, METTL22, GATA1, DENND1A, MEX3C, NT5E, H2AC21, NPTN, XCL2, MPZL2, SYCP2, GUCY1B1, CENPH, CD300E, EHD3, ZBTB1, TMEM106A, MAK16, ADGRE1, RIT1, SLC27A3, NFAM1, RANGRF, RABGAP1L, IFT46, NLRP3, YWHAH, SLC29A3, BLVRA, QSOX1, PYGL, CSF2RA, SLC25A38, PLXNC1, FCGR1A, TMEM164, CXCL5, SFXN5, LYN, MGST2, ANGPT1, TRPS1, ASXL1, IMPA2, PANX1, RAB27B, OR52K2, PARVB, WDR43, ARHGAP6, PCGF5, TOP2A, ABCA13, LMBR1L, CYB5R3, YWHAE, NLRP12, PCNA, GNB4, BLK, DNM3, CFD, C10orf88, GPALPP1, EIF5, CSTA, AOAH, RRM1, PLSCR1, EXOSC8, RBX1, TKT, SH3BGRL, PDZK1IP1, SIGLEC9, CCSER1, SKAP2, PLEKHH2, EXT1, P2RX1, ZC3H12C, UBE2T, H3C10, RETREG1, IL7, CLU, BPHL, SPRY1, CLK1, RTN1, DGKG, LATS2, TNFAIP2, NCF2, COTL1, LMAN1, RNASE6, TNFSF13B, RCBTB2, DBF4, TRIM4, SOD2, FGFR2, MS4A7, TBXAS1, SLC7A7, ID3, TMEM205, PCED1A, SRC, AKAP19, GEN1, SULT1A1, LRRK2, PF4, PILRA, MAPDA, LDAH, SCPEP1, QPCT, ZNF484, CISD1, PPIH, SGMS2, MNDA, MYCT1, BCAS2, KCNMB1, JDP2, RASGRP1, DNAJB9, ANXA5, CPLANE1, KDM3A, SERF2, SLC30A4, SLC49A4, PIK3C2B, KIF13A, TREM1, MSN, SLC43A2, CXCL16, LRMDA, EBF1, LST1, TUBB1, SACS, TBCC, ANXA4, HNMT, LTA4H, SP4, CLEC2B, IRS2, NAGK, CRAT, TMTC3, VCL, NRGN, PRRG1, SECTM1, COMT, SOCS5, SLAIN1, MCOLN1, EMC3, PLPPR2, PLAAT1, RILPL2, MPL, GRPEL2, ANPEP, RCL1, USPL1, MEST, S100Z, FGL2, RIOK3, RUFY1, HSF2, ZBTB10, YAE1, FERMT3, PHF1, BTLA, RALGDS, TOM1L1, SBF2, MYBL1, DNAAF9, HMMR, IGSF8, ERG28, DPYD, TET3, CYP2R1, AHR, TLR8, KIF18A, ICAM1, GNAZ, NUCB2, BTK, TSPAN33, CBY1, EPB41L3, TYMP, LCA5L, DLEC1, THEM5, ZNF287, IGSF6, ZNF345, LY6G5C, LILRA1, KLHL27, H4C1, VDAC3, GRN, ITPKB, CTSD, TUBA8, TCL1A, PARP15, PDLIM1, HEXB, NOD2, ANKRD46, SPARC, DZIP3, WARS1, LYPLAL1, MPP1, MILR1, SYTL3, AKR1A1, EFHC2, FAM111B, NCSTN, ALDH3B1, HACD4, LARGE2, SLC46A2, GPBAR1, AP3M2, FCRL2, GRAMD4, PIP4P2, DMKN, CREG1, ITGB3, ZNF385D, CDA, CYB561D1, MAGEE1, MRPL1, CMTM6, OPTN, GPA33, CD1D, TCN2, APP, BEND2, TAX1BP3, GP6, HOOK3, RAB11A, TBC1D2, GPAT3, SLC39A8, PTAFR, LY86, ADAMTSL4, NPC2, ATP6V0D1, SANBR, PDGFA, SRPRB, H2AC6, CARD16, SLC1A5, ACP3, PLAUR, RHBDD1, PPARGC1A, S100A8, APLP2, QKI, BAIAP2, PADI4, TMEM176B, RAB3D, CYP1B1, LY6G6F, IFIT5, CTNND1, BST1, LRRC25, SORT1, MSR1, PLBD1, ZFHX3, GNL3, TRIQK, OPHN1, NFIB, DNAJC24, SLCO3A1, GGTA1, ATP6V1B2, MISO1, PRAM1, ZBTB37, CARD6, TOMM5, LRRC8D, NDC80, PRELID2, TNFSF4, CT45A2, COQ2, RBM34, MSMO1, SLC16A3, CLEC12B, ZNF507, NFU1, ENKUR, PRIM1, NUP62CL, LDLRAD3, FAXDC2, NR4A2, P2RY12, SPX, CLMN, ACVR2A, BHLHE41, SNN, ADGRG3, NT5M, SNAP23, NAGA, CMTM4, TET2, ADAM9, SLC35E1, PAIP1, TARS3, CD68, DUSP3, H1-2, LHFPL2, CPVL, YEATS4, TUBA4A, DAPP1, ZNF30, ZSWIM6, SIGIRR, CYBB, PID1, CPED1, RBM7, SLC38A5, CCSER2, PLA2G7, CHP1, H4C11, GLA, SLC40A1, RHOBTB1, MYEF2, TMTC2, FUCA2, MS4A14, LMNB1, SDC4, BTN3A1, FLACC1, LIPH, EBP, NADK, GRK3, RARA, H2BC9, H3C1, TLR3, TP53BP1, SKAP1, SERF1A, NET1, BIRC3, PRKACA, CAPG, RP2, SIRPA, CTSA, TM2D3, ARPC5, CHRNE, EVI5, CHKA, ZNF280B, PLD3, MCTP1, TGFB1I1, NDUFAF5, PAX5, EOGT, SNCA, TOB1, CA2, ICA1, ZNF101, OAS1, PMAIP1, CAMKK2, MCM4, SLC31A1, NLN, MORC1, RIOK2, NCAPD2, HK3, TSTD1, CEP97, RALB, KLHL32, LILRB2, CCDC59, CR1, ARRDC4, STRBP, HEBP1, ABHD5, TREML1, PTS, GRB14, RASA4, SPANXN4, CHL1, TRAPPC3L, GCC2, GNG11, IL13RA1, ZNF12, CMC1, KIF21A, CDC42BPB, THUMPD1, CLEC4D, SULF2, CFAP97, SMOX, COQ10A, LILRB1, S1PR1, AKR1E2, CCDC88A, FLVCR2, UBE2E2, LEPR, RGS18, IGF2BP2, PARD3, CEP295NL, GLB1, SERF1B, SEMA4A, CD226, MAML3, NAIP, SNX27, CDKN2AIP, LPCAT2, PARP2, CLEC1B, PHAX, PLAAT4, IDH1, STAC3, CYRIA, ADGRE2, BIN1, COL24A1, PIK3R6, CST3, TNFRSF8, FCAR, ARL6, TNFSF13, NIPAL3, LTBP1, GP1BB, S100A9, TBC1D10C, PEX12, CCT2, CYFIP1, ASNS, XK, SPI1, ABCG1, FDXACB1, P2RX7, GRAMD1C, NT5C3A, TTYH3, PTPRCAP, TGFBI, FCMR, CD163, CDK2AP1, ATP6V0A1, MCEMP1, ALOX12, MCM8, ODC1, CRISPLD2, PRCP, RAB39A, PCYT1B, FCER1G, MMD, BDH2, VCPKMT, MTURN, PSD3, GUCY1A1, MOAP1, CD151, RANBP17, EIF2AK3, TPM1, ALDH1A1, LRP1, SNX25, NMRK1, CD9, H1-3, GLUL, IL1RN, TAL1, RGS6, SELP, DAPK1, HOXB2, SLFN14, DRAM1, UBE2W, CAMTA1, TSPYL2, PPIF, ADA2, GPATCH11, ITGA2B, CASD1, GRAP2, CDC37L1, CETN3, RTN3, CFAP161, DYRK2, MTRFR, ARSB, TAMALIN, PVALB, CLEC2D, MS4A6A, NIP7, SHISAL2A, COLGALT1, USP20, GTPBP2, ETFA, COMMD6, H2BC11, ARPC1B, HAL, BACH1, TMEM117, PSD4, CLEC7A, TIMP1, PF4V1, ZNF157, CTDSPL, S100A12, TSC22D1, CD274, TLE5, SIRPB1, MYNN, WDFY3, SUSD1, ALOX5, ANKRD50, CCDC186, LILRB3, IFNGR1, RAB32, UNC93B1, SLC26A6, SSX2IP, VPREB3, PSAP, CLIP2, IL17RA, TMEM40, SLC6A4, HYKK, SIDT2, OGFRL1, TPM4, RGS10, FBXO5, DMXL2, FPR2, ST6GAL2, ASGR2, CASP8, SLAMF6, IFNGR2, FRMD3, DPYSL2, SLC25A53, PPM1F, KIF22, ZCCHC4, MT-ND3, FTL, ADIPOR1, TYROBP, MTCL3, CASP8AP2, CSF2RB, MTERF2, CD3G, TMEM50A, RASGRP2, DYNLRB1, CLPB, ZNF831, TRIM58, ASNSD1, ZAP70, PGD, RSU1, PLEKHO1, EMC6, C12orf42, PROSER2, CORO1B, LGALS12, ACTN1, SLC25A42, SLC22A15, CSF1R, RHOH, RADX, CPNE2, SERPINA1, LAMTOR1, PLEKHA1, ABCE1, SULT1A2, PEAR1, APOBEC3B, LY75-CD302, IRAK3, TCEAL9, GAS2L1, CPNE8, CREB5, FGD2, OST4, LIMS1, H4C9, GOLGA3, GTF2A1L, SMIM19, NAE1, NFE2, FKBP1A, UAP1, PIK3IP1, NHSL2, ATP8A1, ANKEF1, MS4A4E, SCIMP, KCNE3, ACACB, MFAP3L, TRIOBP, NAPRT, ESAM, CTNNA1, PELI2, PLSCR2, STAT4, MOB1B, YPEL5, ITM2A, ADGRA3, BTG3, LCK, PLBD2, OTUD7B, GPR18, GRINA, ELOVL7, NOP53, SLC43A3, HLA-DMB, AP1S2, MEIS1, RAC1, LY9, CRTAP, DYTN, FES, ZNF710, MICAL2, FHL1, SMARCD3, ZNF239, ASB1, FRMD4B, SELENON, GPR34, SPECC1, STK3, ELP2, SGO1, TLCD1, MID2, FGD4, CLCN3, SCML4, MT-ND6, NMT2, RASSF4, CARD19, CTSZ, SLC6A6, ZNF829, SRGAP2C, SBDS, LRRFIP2, RIN2, SEC14L1, UBXN11, ARPC5L, VCAN, GATA3, SDAD1, LGALS3, RGS2, NPM1, RILP, CR1L, TMEM170B, OR52K1, ZNF185, CMTM5, TMEM263, RASGRP4

Column: Table1.xlsx-Sheet1-Supplementary_Table_1_LRGs
Genes (21): APP, ARSB, ATP6V1B1, BLOC1S3, APOA1, ARL13B, AP3B1, CAV3, AP1S2, BLOC1S6, ASAH1, CBL, ATP6V0A2, ACP2, ADAMTSL2, AP1S1, ARSA, ATP13A2, APOE, ABCA1, AGA

Column: Table1.xlsx-Sheet1-Unnamed_1
Genes (21): CLN8, CTSC, CLCNKB, DCTN1, CTSA, CISD2, DNM2, CTNS, CLN5, CLCNKA, DNAJC5, DYM, CTSF, CST3, CLN3, CTSK, CTSD, CTSE, CLCN5, CLN6, CUBN

Column: Table1.xlsx-Sheet1-Unnamed_2
Genes (21): FGD4, GLA, FBXO7, EIF4G1, GNE, GBA1, FIG4, FUCA1, EPG5, GATA2, GNPTG, DYNC1H1, FGD1, ECM1, FBN1, GNPTAB, GALC, ERBB3, GAA, GLB1, GALNS

Column: Table1.xlsx-Sheet1-Unnamed_3
Genes (21): HPS4, GUSB, IDS, LIPA, HEXB, KCTD7, HPS1, LDLR, HEXA, IDUA, INPP5E, LAMP2, HYAL1, HGSNAT, KCNE1, IL2RG, GRN, KRT18, KRT8, HRAS, GNS

Column: Table1.xlsx-Sheet1-Unnamed_4
Genes (21): LRP2, LYST, NCF4, MTMR2, MCOLN1, NAGA, MFSD8, MYO6, LPL, MYO5A, MANBA, LITAF, NCF2, LMBRD1, LRBA, MAN2B1, NAGLU, MAPT, NEU1, MYO7A, LRRK2

Column: Table1.xlsx-Sheet1-Unnamed_5
Genes (21): RAB27A, RIN2, PIK3R1, OCRL, PTEN, PARK7, PINK1, RAB18, PPT1, PDGFRA, SBF1, NPC1, PSEN2, NPC2, PSAP, PLA2G6, RAB33B, RPS6KA3, PIK3CA, PSEN1, PRKN

Column: Table1.xlsx-Sheet1-Unnamed_6
Genes (18): VPS35, SIL1, SBF2, SGSH, SH3TC2, STS, SMPD1, TPP1, SLC17A5, SLC29A3, TFAP2A, SNCA, SQSTM1, SUMF1, SPART, STK11, STXBP1, TMEM237

Column: Table5.xlsx-Sheet1-Supplementary_Table_5_mRNA_in_critical_modules
Genes (970): ARHGEF40, ASH1L, DAGLA, KLF10, ARGLU1, CRYL1, AGAP6, CES1, AGPAT3, AP1S1, TASL, EREG, ATM, LGALS9B, CHAC1, C6orf15, IL32, CHPT1, KLK6, ADGRA1, CD4, GASK1B, ACVR1B, NIBAN2, DNHD1, KDM4C, LCA5, GPRIN2, ARPIN-AP3S2, KCNQ1, DYNC1I2, GOLGA8B, CDIP1, BAIAP2, CHST15, GPX4, ANO5, IMPACT, CAPNS1, HK2, BTG3, HLA-DRA, DCTN2, AMZ2, KDELR1, BST1, GLA, CHD2, AJUBA, ADAMTS5, ENOSF1, ATP2A2, GCA, ASGR2, FSHR, INPPL1, GNAI1, ADGRE3, CPED1, KCNE1, ELMO1, FBXL6, ATP5MF, LAMTOR1, CXCL9, HYCC2, EIF3C, MINDY2, ARNT, FCER1G, HSD17B11, ITGA7, FAM131B, PEAK3, AP3S2, GNA12, KLKB1, AGPS, CXCL16, DOCK5, DEDD, FCGRT, ARHGAP12, ALOX5, HSD17B2, GOLGA8G, CXorf65, GIMAP8, DMXL2, AMMECR1, GDE1, ANXA2, FBXL5, ITSN1, KDM1B, GRHPR, KHNYN, CACNA2D4, BSCL2, GPR35, IMMP2L, TRAPPC14, CENPW, GALK1, GRPR, FAR2, BATF3, INTU, HLA-DMA, GGT6, EGFL7, C1QTNF6, LGALS3, GAB2, CFAP44, DPEP3, GALNT7, BMAL2, IL17RA, DPYSL2, HGSNAT, ADISSP, CCDC170, BLVRB, BRD1, ARAP3, CEBPA, LAT2, AIF1, ARPC5, CTDSP1, ADGRB2, INPP4A, APOBEC3B, FABP12, EFNB1, EPN1, EPOR, ANTKMT, GSTO1, EPHX1, FKBP8, AP5B1, GYS2, CTNND1, CRISPLD2, LBX1, ADGRG6, CEP95, CRTAP, CPM, CLEC5A, CCL3L3, BECN2, ARHGAP20, KCNA3, ATP11A, B3GALNT2, GNS, DHX38, CCR2, CYP11B1, IER3, DYNC1LI1, HDGF, BACH1, BLVRA, CKMT1B, ADAM9, DUSP6, ENTPD1, AP2M1, ATP8A1, CXCL11, GLB1, CFP, GGN, HMOX1, BICC1, MEIOSIN, CYYR1, ADGRE1, IKZF3, CTF1, AAK1, GAPDHS, LARP7, COMMD9, DENND10, BID, BBS12, ETV6, LGALS1, GIT2, ITGAX, CD74, KRTAP1-4, FEM1C, HACD4, CMTM7, FER, AP1S2, HEXB, CTBS, COMT, FGD6, BOK, FPR1, FTH1, IKBKG, CPPED1, CEACAM4, CCDC73, FMO5, ACTR2, HERC1, ATPAF2, ARL3, CLEC4F, FOXE1, BCKDK, DDX50, COPA, CD300LF, HK3, C20orf202, ATF6, CRIPT, AGO4, ATP6V1F, CPNE8, FRRS1, ACSL1, BRD3, CHIC2, CSRP1, AMBRA1, CLEC12A, CDC42EP4, IL17RC, GSR, INHBB, GJD3, CYFIP1, IDH1, EPHA8, GNB4, ATP5PD, ALDOA, DCAF12, CDC42, KCNMB1, CCPG1, ARSB, CATSPERT, LGALS9, ADGRE5, HNRNPH2, HIPK3, CPVL, IQGAP1, EML4, DLG1, CASP1, POLR1G, CATSPER1, CASKIN2, ANGPT2, ATXN10, CALHM6, CAPZB, ERMAP, DEPDC1, HM13, LACTB, ASRGL1, EFCAB5, CSF2RB, DEFB121, DAND5, CD14, B3GNT8, CCNJ, ATG16L1, FKBP9, GAS7, CD36, GPAT3, AP1B1, ADAM10, ADORA2B, CYB5R1, KLF12, DISP2, GMIP, CHRFAM7A, FGR, H1-0, DST, ADAMTSL5, G6PD, COPE, CDC25B, FBP1, HAAO, GNB2, SUSD6, ARPC4, CLEC4E, CLIC2, KLHL24, ACSL4, CCR1, AIFM3, JAML, C1QL4, APBB3, C10orf105, CTSD, C5orf15, COX8A, CEP295NL, CYSLTR2, CHIC1, LGALS2, AGAP3, CAND2, C5, DRC8, ARRDC4, APOBEC3A, ACHE, DEFB118, ARF5, GBGT1, ADGRD1, CAMTA2, DBNL, CCND3, ACTA1, FLRT3, DENND1A, CTNNA1, CDA, GRK3, CHURC1-FNTB, ANKMY1, CYP26A1, CMTM3, KRTAP26-1, ANG, CDK19, CRIP1, CFAP107, GRIN1, KAT6A, FAAH, CIBAR1, CA13, APAF1, ADGRE2, CYRIA, ARAP2, ATP6V0E1, CHD1, CLN8, AP2S1, AGTRAP, ABCC6, DMTF1, ARRDC1, TMEM121B, AFMID, DGAT2, BNIP3L, JKAMP, FLNA, C2, COLGALT1, DCAF12L2, DMRT3, HCK, FKBP1B, DCUN1D3, CYSTM1, CCR5, EVI5, KRIT1, HLA-DRB1, COPRS, C1orf210, KCNH3, CD53, LCE2A, HRH2, FGL2, CNPY3, DYRK2, C19orf38, EPS8, AHR, DUSP3, LAMB1, HIP1, ADAP2, PGGHG, CCDC88A, ALDH3B1, ACOT7, CYBB, F5, GABRR2, CCDC88C, CLEC6A, CAPN1, GOLGA8A, DNAJB1, LAPTM4A, KIF1B, DAZAP2, GPR34, FRMD4B, ALDH2, FAM149B1, CDH23, CMKLR2, FCN1, IRF5, AKIRIN2, EXOG, FTL, F2RL3, ARHGAP36, KPNA5, COQ2, IDH3G, C7orf33, CCDC141, CARS2, GAPT, FXYD5, GKN2, CLCN7, ADA2, CSF2RA, FHOD3, CIB2, ARL8B, GSN, C5AR1, GOLGA8F, DENND3, KIF13A, SLC49A4, CRHBP, LAPTM5, GAB1, IL18, CDX2, ANKRD31, CSTA, FGD2, EIF2AK4, GLCCI1, CREG1, CREB5, HERC4, ATP6V0C, FCGR2B, ARL5B, DNTTIP1, CLEC12B, KIF26B, ARHGEF10L, BICD2, GNAT2, TAMALIN, ALPK1, ARHGEF1, KIAA1328, DUS3L, CERT1, CST3, GPR153, IL10RB, KDR, GOLGA6L9, GRB2, GLT1D1, DNAAF19, CASK, CALCOCO2, GRINA, ETS2, CAPNS2, DLX3, GTF2H2, GALNS, AADACL4, CLPB, ADAMTSL4, BCLAF1, MINDY3, FUT6, KCTD15, AVEN, GPR135, VSIR, FANCD2OS, ATP6AP1, C3, ANKRD30A, AGO1, FAM110A, C1orf141, FOXO3, ASB3, LGALS9C, IL13RA1, CTSS, FAM107B, IRX5, EBP, AKR1E2, KCNJ16, DAW1, ABHD4, FCAR, HSD17B4, HAVCR2, CREB3L2, IGSF6, F2RL1, KAT2B, CHP1, DGKG, ENOX1, CCDC87, BEST1, DNAJC11, ADIPOR2, GPR33, GNAI2, CD1D, CD300C, INSR, RUMY1, ARF1, ITGB2, ACOX1, CRYBG3, DAGLB, CAPG, ACTB, BCL6, KCNK4, CERS6, CACNG6, ARID5B, IRAK3, ANKRD22, LGALS7, ECHDC2, CTNNBIP1, CLCN5, CCT8, ALDH1A1, FES, ITGAM, C4orf33, DEK, SPACDR, CYB5R4, CD63, ANXA1, FAM13B, LAMB4, BTBD3, ATP6V1E1, KRT34, CPNE2, LENG8, F2RL2, C3orf22, ARPC1B, CBLB, ARHGAP24, FRY, INHBA, IGIP, RUMY3, PRMT2IP, ACP3, AKR1A1, CEP170, CLEC4A, DOK2, ATP6V1A, DNAH1, ENG, KIF5C, CGB8, FZD1, CHMP4B, ABTB2, ANKRA2, IKZF5, INTS6L, IPMK, IFI44, HSD3B2, DOCK4, CIBAR2, CWF19L2, FOXD4L1, CDK11A, ATG3, CYBRD1, KRTAP9-2, DNASE1L1, BCAT1, GLIPR2, LAP3, ATP6AP2, FUCA2, AIRE, HSBP1, BRI3, BRPF3, CKAP4, ELP2, ABAT, CD93, ARPC3, CUBN, ADAM15, HAUS3, FGF21, FKBP1A, RAB5IF, LAMP2, CCSER2, FEZF2, KCNE3, FAM241A, INMT, DOK1, COX6B1, ASAH1, CSF3R, CFD, ABHD2, ACOT9, CKLF, GLIPR1, GLOD5, KLHL8, CDKN1B, LACC1, HEPH, DLG4, GNB1, FGFBP1, EHD4, KYNU, CIDEB, ACSS2, FAM20C, CCDC3, CTSZ, CYTH1, CR1L, HELLS, LATS2, JDP2, GLMP, ARRB1, FMNL1, CCDC159, CYRIB, DYSF, CD86, FUBP1, FLVCR2, TERB1, GNAI3, DUSP9, C9orf72, ABHD5, CCNY, CDCP1, ANKRD44, FCGR2A, BACE1, C1QC, ARID2, LDLRAD3, L3MBTL3, BRD10, GCKR, IL11RA, CTSV, KLF4, KCTD12, ARL6IP5, APBA1, CASD1, IL1RN, CARD11, GGTLC2, ITPK1, PSME3IP1, ICAM1, CARD6, FAM156B, GEN1, B4GALNT3, HADHA, ACTR10, CACNB4, CLEC4D, BPIFA3, CLEC7A, AMY1B, EVI2A, HLA-DMB, FRG2B, IQSEC2, KCTD20, BMP2K, EMILIN2, EMP3, FURIN, HNMT, RUMY2, GLCE, DEFB4B, GGT7, LRMDA, FCGR2C, CKM, HEBP1, GPR183, ADI1, KCNF1, FPR3, FUT7, AEBP2, ATOSB, MACROH2A1, CABLES1, KRTAP19-1, ERO1B, FOXI3, CERS2, CCL26, CAPZA2, CLEC2D, HSD11B1, IRS2, CDK17, ARID3A, IFTAP, FAR1, CNOT6L, NIPSNAP2, AMD1, IL11, DDX41, CR1, CLEC10A, DIAPH3, CD69, ARL8A, CDC42SE2, AMER2, EPPIN-WFDC6, CEP15, ENO1, HSPA6, KDM2A, C1QTNF3, DOCK2, GPBAR1, GRAMD4, KLK10, EVA1B, KLF17, FBXL20, CHD6, GULP1, CARD16, ANKRD50, KCNC3, HGFAC, ATP6V0D1, FSCN1, KAT7, HPSE, FOXC2, GSTP1, ATP6V0A1, CYP2S1, HHEX, DNAJC13, CCDC92B, CD33, CLEC1A, CD300E, ZBED11, ANXA5, IRF8, HK1, COX5B, ASB13, CCDC149, DHX57, CLIC1, BTK, GABARAP, KCNQ5, DOK3, GABRA4, HADHB, ATP8B4, CAMK1, IFNGR2, HSPA13, FUOM, HOOK3, HAUS8, ADM2, GAS2L3, ERP44, GPR27, COTL1, CTSH, DRC4, GTF2H2C_2, CD68, CSF1R, CD2AP, AGPAT2, KCTD21, DRAM1, CETN2, CEBPD, EBF2, CALM2, IL3RA, ARRB2, HACL1, GAA, CAT, ANAPC15, GFRA2, RIPOR1, DENND5A, BCL3, CD1E, DPCD, GLUL, CLTC, ANO10, ITGA5, KCNC2, KIAA0513, ACRBP, IFNGR1, FCGR1A, ANGPT4, KPNA6, CAMKK2, ITK, FGD4, FGF18, GATB, FAF1, JMY, GLYATL1, FIG4, H2BC9, DERA, EXTL1, ADAP1, CARD9, GRN, IL5, ADGRA2, CAP1, HAO2, CALML4, ATP13A5, ATP6V1B2, DCUN1D2, DSEL, KIAA0930, FAM184A, AQP9, BMF, HLA-DQB2, BRK1, KBTBD11, EIF4G2, MT-CO2, ANKRD23, HNRNPA3, ERC2, CMTM6, CD300LB, CXCL10, CTSL, CD101, CSGALNACT2, DAP, ABCC3, CPD, AZI2, APLP2, HGF, EIF4EBP1, IMPDH1, LGI1, CDK2AP1, CTNNA2, DECR1, B4GALNT2, ARHGAP31, DSP, COL10A1, FKBP15, GOLIM4, EMC9, KRT5, FAM177B, KCNJ18, EVL, FPR2, CORO1B, ARSD, IMPA2, CASP4, HSD3B7, GPR162, CTSB, MIGA1, EIF4A1, FLII, DAPK1, CTTNBP2NL, C1QTNF2, SPMIP6, HOMER3, OTULINL, CTDSPL2, HIVEP2, GTSF1L, ANPEP, HOXA5, BEND4, ANP32D, HRH3, CACNB3, CD209, GYG1, CYTIP, KBTBD2, GAPDH, DNMBP, KMT2A

Column: Table5.xlsx-Sheet1-Unnamed_2
Genes (879): INAVA, SLC11A1, FSTL1, RPN1, MTCL2, SSU72L3, SLC12A4, TMEM127, CACNA1E, SH3BP2, XRN2, THSD7B, S100A4, CLCN3, WRN, ZIC4, ANO6, TOP1, ATP2C1, UBE2K, C8A, CDKL1, BNIP1, SPIN2B, ANKRD13C, FAM47C, SPINK8, ARB2A, TNFSF12-TNFSF13, CLU, ATAD1, SLCO3A1, SCN9A, STEAP3, ACSM2A, WNK3, CLSTN1, ARPIN, TRMT2B, SORT1, EIF2AK1, SOCS2, DNM3, APP, STXBP2, SCLY, S100A6, CALHM5, SPAM1, VPS28, STX16, SYCP2L, ATAD2, CCDC92, CLIP3, STK3, SAMHD1, TRIQK, TSEN34, DORIP1, SUPT4H1, AVPR1A, SMARCD3, TTN, TMEM117, SMAD6, EFNA2, BDP1, ZBTB20, RPL5, DRC5, ZYX, VAC14, TSC22D4, SYNC, SPINK6, SHKBP1, CDC7, UGT1A1, ASAP1, SULT1C2, ITPRID2, BOLA2B, TNFSF11, SULT1A4, DMRTC1B, ZBTB43, USP4, SIRPB1, DSC2, SHBG, SLC6A12, SAV1, ST8SIA1, S100A10, SIPA1L1, UQCR11, SLCO5A1, SMCO4, WFDC6, SFRP5, TOM1, UBXN11, CPAP, FIRRM, FGF2, XPNPEP2, SETD7, CLEC4M, ZNF136, DNAJB6, BNIP2, APCDD1, TMEM165, ABLIM3, GAN, TYMP, CLEC2B, WDR41, BEND2, SLC39A10, VDR, CD84, EHD3, CABP5, ARHGAP21, ZEB1, CD163, SLC2A6, ASB1, TRIM23, ANXA4, TMC2, SIGLEC9, FIP1L1, UBE2L5, CADM2, CCND2, TRAPPC5, CCDC179, APLF, ASAP2, TCIRG1, S100A12, TLR5, FXYD3, ZNF687, CST6, SLC16A5, APOA1, ATF3, SPMIP3, TMEM150B, TBC1D12, SERPINB1, WARS1, YBX3, ATP2C2, SNX2, CCRL2, CXCL5, ZNF682, ZMIZ1, STX12, VENTX, ZC2HC1A, UBE2E1, F13A1, ARMCX6, SULF2, ZBTB7B, SLC26A9, SAR1A, UBR4, STEAP4, TLR1, TANGO2, CAPRIN2, TCEAL9, THEMIS2, ZNF367, SMAD5, CRIPTO3, SERPINB8, TK2, CYP2C18, CLDN15, CACNG4, SLC24A4, ETFA, TMEM170B, SELENON, TNFAIP2, TXN, FBXW4, CALM3, VIM, STYXL1, VCX2, ZNF697, ACVR2B, STIL, SCARB2, UBE2R2, SCARB1, SNRPA1, CYP2R1, SUMO3, SLC25A40, BTN3A3, SLC35E2B, CNTN5, TIGD4, GAS2L1, ENKD1, UBR1, SH3RF1, TUT7, TLR7, CTSA, CAMTA1, C19orf44, ANKRD28, S100Z, TSC2, BRWD3, DDX51, FBN2, UBAP1, DENND2C, SLC25A24, AMOT, SLC25A26, CRISP2, ZNF366, SQOR, SMO, SIGLEC14, TRAPPC11, BIRC7, FCHSD1, SLITRK4, TRABD2B, TET2, PEDS1, AKAP19, RUFY3, CHRNA10, SERPINA1, TAS2R39, STX7, RUSC2, TULP2, SPIN2A, SPIRE1, CPA6, SGIP1, TLR2, S100A8, ERBB3, TXNRD2, SLFN12L, CYFIP2, TNFSF13B, BTN3A2, SECTM1, WWP2, ACVR2A, ZNF484, CFAP161, TSC22D3, UBTD1, CLMN, DYNLRB1, CDC14B, FHL2, RTN3, TPMT, DCDC1, TMEM33, ADAMTS10, EGF, ZDHHC7, VRTN, SERP2, DDX6, ZNF710, SLFN11, EHD2, ANKAR, ADRA2C, SDC3, SERPINA5, DNAJC9, SYK, CD1B, ZNF66, SRA1, WLS, SH2B3, SEMA4A, FYN, SNCB, ACTR3B, TKT, C1QL1, SERINC3, CREBZF, FERMT3, CRH, ANKRD29, ETV3L, UBE2E2, TTYH2, SLC22A15, SQSTM1, TDRD9, ZNF460, RTKN2, XRRA1, FKBP1C, TCF20, STMN4, SGMS2, SHTN1, TPM3, CDYL, CRAT, SLC43A2, DAB2, SPNS1, ZNF723, ENO4, SPIDR, CTSF, SCPEP1, VCAN, SIRPA, ZDHHC17, ATP11B, TYROBP, DEFB129, EPB41L3, TAS1R2, TULP4, TSNAXIP1, CD96, CCDC175, TMEM167A, SLC7A7, SUSD5, AQP10, SHROOM4, CSRP3, AURKA, RRN3, ZNF804A, TUBA3E, TCTN1, CNST, TSHZ2, ATG5, ASCC1, WDR1, FOXD4L4, TMEM255B, ENKUR, TBC1D26, EN1, RYR2, CPPED1, VPS37C, BLTP3B, ARAP1, MAPDA, DCTN6, UACA, ABI1, STAT2, TNIK, SPATA1, CNN1, ENDOD1, TXNDC2, CLIP2, AKR7L, TNRC6B, SLC27A5, XRCC4, ZNF592, USP35, CHN2, CPQ, ZBTB34, ELF2, ACER3, SH2B2, ACKR2, GABARAPL2, SLC16A3, CRYAB, TCN2, YIF1B, DMC1, CPEB4, DNAJB9, GDNF, CCL20, TM9SF4, STARD13, STAB1, SF1, ZNF444, CEP126, TLR4, CA2, ADGRL1, BUB3, CROT, ADRA2A, UBE2L6, SOX6, FAXDC2, BLOC1S6, SLC36A1, ELOVL7, TREM1, WDFY3, SERPINB10, SLC44A1, DCAF16, CYB5R3, RTN4RL1, SEC11A, TLCD3B, EGLN3, THOC6, ALDH7A1, TENM2, FAM8A1, ZNF331, RXRA, C4BPB, VASP, CDKN1A, GCSAML, VPS13A, TRIOBP, ANK1, TNFSF13, SPG21, SYT17, WNT5B, TALDO1, ACTN1, SNX3, TMEM37, UBASH3B, TPCN1, SNX10, XIRP2, CUL1, SPECC1, EMC3, SHISA3, CASP7, RUFY4, SPPL2A, ZNF728, SUOX, ZFHX3, VAV2, ABCD4, TRIM48, CEP120, DNAJC24, ACVR1, CORO1C, BIN1, TNFRSF1B, STMP1, ZSWIM6, SPTAN1, ZNF782, VSIG10L, MINDY1, TPI1, SERPINB6, BMP6, TMEM106A, SNX33, EFHC2, GEMIN2, PEDS1-UBE2V1, TBXAS1, ZNF106, CAPS, SPATA31H1, ADGRB1, CLK1, RRAS, UFSP1, SDHAF2, VNN2, EMID1, UQCRC1, PEX39, CCDC186, SETX, SCUBE1, COL22A1, SIGLEC16, ZFAND5, YOD1, TMEM244, RPL39L, STAG3, CLDN5, DSE, SLC1A5, EIF1B, ZNF516, CAPN11, SBF2, GAL3ST3, UAP1L1, CFAP97D1, CABIN1, ST3GAL6, CCDC146, C6orf136, FAH, SIGLEC1, GBP5, SLC27A1, SMCHD1, TATDN3, SPATA6, DNAH14, DDX4, TMEM205, TEC, TBC1D9, SLC31A1, NAXD, SYNM, MAP3K20, ERVFRD-1, UBAC1, CHRNE, SLC19A1, SMG6, YIPF3, ABCC4, EXT1, ANKRD9, SH3PXD2B, WNT4, TP53I3, AKAP3, TMEM260, CUX1, UGT2B4, VMP1, ULK1, STARD3NL, ACER2, FAM193B, SLC39A3, SULT1A2, TLR6, ARL4C, TTYH3, YTHDC1, SMAD1, SELENOT, ATOSA, TAS2R7, SCAMP5, STAT4, C19orf33, STX11, TLR8, ARHGAP6, AIG1, TNFRSF8, EMP1, VAMP3, CYP1B1, DYNLL1, DYTN, ZNF79, ZNF438, CRX, ARG2, ZNF461, CEP97, SEPSECS, FAM25A, FBXO44, ZNF385A, CACNG3, ABCA12, CIMIP4, ATF7, CAB39L, FRMD3, TM6SF1, ARHGEF3, CARD19, RTN1, SLC25A2, SPAG17, DNAJC6, TGFB3, TRAF1, SPANXA1, SLC6A6, ADAM32, SORD, CXCL13, SIK3, ST6GALNAC3, SLC31A2, TET3, BOLA2, SPINT1, BCL9L, SLC15A3, CCBE1, S100A9, CCSER1, TARDBP, CLIC4, SIRPD, USP17L17, GFI1B, SASH1, ZNF708, ARMCX3, TPPP3, SIRPB2, SFXN5, TFEC, TXNRD1, SMS, AGPAT1, FMC1-LUC7L2, TUBB4A, ZNF257, COL6A5, TM4SF18, SMCO1, SIRAL2, ATG4C, GAS6, TSPO, ATG4D, SH3BGRL3, DAPP1, DCLK3, S100A11, CALD1, APOBEC3D, SLC46A2, SLC37A2, CD226, ZIC1, DNAAF9, TOLLIP, SPINT4, RPS6KB1, STK38L, RP2, SEC24D, TGFBI, CGB2, RPS3A, ZBTB32, SLC12A2, SCIMP, SCYL2, VPS29, FYB2, RPS6KA4, TUSC2, CD99, FAM81B, COQ10A, TNFSF10, TPD52L2, ARIH2, XKR3, ST18, SOAT2, CHRNA2, SMURF1, CD81, ATG7, SLC22A4, SAT2, TYSND1, FHL1, DOCK7, ZC3H12C, BTN3A1, STAC3, VSTM1, WIPF1, RETREG3, ARMC3, C1QL2, ATE1, SERPINE3, SIAH1, SLC30A7, SULT1A1, KRABD5, SLC2A9, TRAM1, CPS1, SFMBT2, SLC10A3, TRIM15, TBC1D19, SKAP1, APOA5, CHKA, CSN2, CETP, ARPC5L, SOX10, SIGLEC10, TAS2R50, ASPH, FAT3, USP17L26, THUMPD2, ESAM, AR, ZNF467, FNBP1L, SFPQ, SLC9A1, COPS7B, MPIG6B, CLEC2L, SH3BP5L, CD9, SPI1, EPS8L1, TNNI1, CDC42BPB, CDC42EP1, AGTR2, TSPAN4, POFUT4, VWA8, SPTLC2, GATA1, ARHGAP32, CXCL2, CYP11A1, COL24A1, RSPH3, DNAJC27, ANTXR2, SEL1L3, AMFR, WAS, TRIM25, RTTN, TRAPPC1, SCRG1, C12orf76, C1orf198, SMYD4, CLEC1B, ARHGAP18, TJP2, DCTN4, STAMBPL1, UBE2D1, SIDT2, CD2, APOBEC3F, SIK1, TXK, SLC29A3, RTKN, DAO, DMTN, GET1, F11R, TMBIM1, CTDSPL, SIGLEC12, TYK2, UBE3D, ZNF236, ZFP92, ALOX12, SYCP1, CD109, CD151, ZNF219, BAMBI, SNX27, CMTM1, RTN4, CHST8, UNC93B1, SIGLEC7, ZNF774, CLDN3, TBC1D2, ZNF107, B4GALT4, TAFA1, SLC14A1, SLC35D3, DNAAF3, SDCBP, SLC6A18, SLC1A6, TRIM46, CTTN, ARPP21, DEFB105A, XAGE5, CDC42BPA, SNX21, ADIPOR1, SP140, ADAM22, CMTM5, FAM185A, TMEM185A, CYP4F12, STIM2, FCN2, TSHZ3, SGK1, CMIP, APOM, ACCS, TMTC1, UBA3, CLNS1A, SERPING1, CUEDC1, FNDC5, CRY2, CCL3, TST, TRIM8, TRPC7, SLC43A3, SUPV3L1, CDC42EP3, SKIL, COL9A1, SLC35F6, TM9SF2, ASCL5, SRD5A1, SRRM4, DRC3, ANGPT1, TIMP1, BCKDHB, SOX4, SLC27A3, TIGD5, SIGLEC11, SLC8A1, TPP1, WIPI1, EML2
